Source: Rummagene, which extracts columns of genes from supplementary tables. Genes are given as human symbols even where the study used another organism, and not in the table's order.

Genes (20): SIRAL2, CCDC163, LDHC, PPIE, PWP2, ENC1, LIAT1, ACCS, BTNL3, ERAP2, CYP26B1, B4GALNT3, RPS26, GATD3, DDX11, FADS2, SPATA20, HLA-DRB5, SLC12A7, XRRA1
Column: 41598_2022_Article_24611.nxml--Gene_Symbol
Caption: identified putative causal associations for 60 genes with SBP (i.e., p < 0.05/1558) (Table **4**)  Top results in Mendelian randomization analysesBetaPSRC1LTAMIR6891LIPAPHETA1ACSL6DPP9HLA-DRB1IFNAR2OAS1SLC22A31TYK2AC006460.2MAP4SLC5A11ACADVL

Genes (14): LIPA, HLA-DRB1, SLC22A31, PHETA1, DPP9, ACADVL, MAP4, PSRC1, ACSL6, LTA, SLC5A11, IFNAR2, TYK2, OAS1
Column: 41598_2022_Article_24611.nxml--Exposure

Genes (59): OAS1, CDC16, MAP4, CLN8, EFEMP2, PHLPP2, HLA-DRB1, RCC1L, ALG12, ULK4, IFNAR2, DPP9, DNAJB4, CDC123, CRELD2, GGCX, EIF2B2, FAAP20, PPP2R2D, ACSL6, FHOD1, RPS6KL1, PTPN12, CCDC77, PIK3IP1, LTA, ZNF568, LIPA, NUDT5, PHETA1, UBE2I, PSRC1, ARPC2, FIBP, CAMK1D, LRIG1, RRP1B, MCC, SGCB, SCD5, LAMB3, ACADVL, IMPA1, SLC5A11, NEU1, SLC22A31, PNKD, ILRUN, SLC35G5, KDM5A, PRKD3, NAA60, SIRT1, TYK2, SGIP1, SIDT2, RPAP1, SDCCAG8, UBE2Z
Column: 41598_2022_24611_MOESM1_ESM.xlsx-Suppl_Table_10-Supplemental_Table_10_Significant_genes_in_MR_analyses
Caption: × 10–8 (Supplemental Table 2). The median number of cis-eQTL variants per gene was 18**3**  Supplementary Information 1

Genes (6): IFNAR2, ACSL6, HLA-DRB1, TYK2, SLC22A31, DPP9
Column: 41598_2022_24611_MOESM1_ESM.xlsx-Suppl_Table_11-Supplemental_Table_11_MR_analysis_for_COVID-19_GWAS_genes
Caption: × 10–8 (Supplemental Table 2). The median number of cis-eQTL variants per gene was 18**3**  Supplementary Information 1

Genes (40): FSTL1, AVIL, NR1H3, THOC3, VEPH1, LINGO2, MGLL, CTNNA2, CTDSPL, RAB6B, JAZF1, LAT2, EBI3, LGALS9C, RIMBP3, GP9, AUTS2, HFE, NOMO2, PROS1, NAIP, NOMO1, LDHD, ITGA2B, PNPLA1, DNASE2, MACROD2, ADAMTS7, PDPR, MYL4, ITGB5, CTDSP2, BMP2, ACHE, NRXN1, TMEM40, CLEC18B, PLOD2, CNTNAP2, GTF2H2
Column: 41598_2022_24611_MOESM1_ESM.xlsx-Suppl_Table_13-Unnamed_2
Caption: × 10–8 (Supplemental Table 2). The median number of cis-eQTL variants per gene was 18**3**  Supplementary Information 1

Paper: PMC9686236
